Paper: PMC7118970
Source: Rummagene, which extracts columns of genes from supplementary tables. Genes are given as human symbols even where the study used another organism, and not in the table's order.

Column: 12888_2020_2540_MOESM3_ESM.xls-Sheet0-Unnamed_3
Caption: Signalling (RAB7A, SAA4), Actin Cytoskeleton Signalling (ROCK2, CD14), and the Extrinsic Prothrombin Activation Pathway (F1**3**)  Additional file 3. IPA Canonical Pathway and IPA Diseases & Functions
Genes (5): CD14, F13B, SAA4, RAB7A, ROCK2
